Gene lists read by software from the paper's tables and supplementary files (Rummagene). Names were converted to human gene symbols, whatever the organism studied; row order is not kept.

Genes (774): COL18A1, ENPP2, THY1, ARFGAP3, EMC7, B2M, TCEAL8, NEDD8, MYO1B, BLOC1S1, SYNCRIP, SIVA1, GTF3A, CRABP2, TMT1A, ADAMTS2, NDUFS5, NPTN, TEAD1, ZRANB2, COX7B, COL3A1, TLN1, EMP1, CNPY2, TMEM119, RPS4Y1, KRT14, DAZAP2, SEC31A, TYMP, TMEM50A, PPFIBP1, BGN, RPS26, DNAJC8, LGALS3BP, CALD1, BOD1L1, CYP26B1, YPEL3, CBX6, RBX1, ANTXR1, NDUFA12, TMEM263, GLUL, MXD4, SRSF9, PNISR, LAMC1, RPS28, CTSD, CLEC2B, BAG1, UQCR11, JAK1, IGFBP4, TAX1BP1, ZBTB38, P4HA2, CDC37, PAPOLA, HNRNPD, ARMCX3, SERPINE2, ARL2BP, S100A9, NBL1, RNF7, PSMD7, TIMM8B, RGS3, MED10, COPE, ZBTB20, KDELR3, PLEC, MRPL34, SSR1, SRSF2, SEC22B, HMGN1, CLTA, STAT1, KRT10, RPL6, CTSA, RAP1A, PFDN2, ADAM33, IFITM3, AURKAIP1, CAV2, NDUFB11, COL6A5, ZEB1, ANKRD12, DRAP1, CNN3, ISCU, SNU13, WIPF1, HIF1A, GPX8, ROBO2, GNB1, ANKRD28, PNN, PPIC, TCEAL9, KIF5B, PARP14, ATP5MC3, BCAP29, UQCC2, SPON1, PAPPA, IMP3, SMIM7, CHMP4B, ARRDC3, NDUFAF3, LEPROT, ATP5MG, PPP1CC, SNF8, LMAN1, MRPL51, MAP4, AKR7A2, MYO1C, NRP1, SPCS1, PSMB9, PRP4K, VAPA, PRELID1, ARPC4, PGRMC1, NID1, HSBP1, MACF1, WDR83OS, AHR, PRR5, LGALS1, ANXA11, TMEM167A, SPRY1, HNRNPDL, ARLN, OSBPL1A, CALU, H2AZ1, TMEM208, TP53I13, TAGLN2, TMEM243, PDCD6, C1QBP, HINT1, HMCN1, CYGB, PIK3R1, DEK, TAX1BP3, DYNLT1, RIN2, TMBIM4, PPP1CA, DIO2, ATP5PD, HAS2, KRT5, MOXD1, PRRX2, COL5A2, PSMB3, FAM114A1, GRHPR, HDGF, DDX21, NUDT4, TMED2, CALR, KREMEN1, HSPA5, MMP23B, HM13, AP2S1, EI24, C1R, PSMB8, DUT, DBI, CTDSP1, TBCB, EIF5A, APCDD1, SRRM2, HMGN3, RABAC1, NICOL1, TWIST2, PURA, COL1A1, HCFC1R1, MCRIP1, MPG, PDIA3, LSAMP, TMEM123, MBD2, CALM2, CTSZ, TLE4, LAMTOR1, HSPE1, C1orf122, CYBA, ATP6V0B, NDUFA6, SNX6, COL16A1, IFITM2, RAB13, HSP90B1, MYO1D, RNMT, WTAP, MORF4L1, YAP1, TMEM248, COMMD1, NUCKS1, PSMD4, NRN1, SUMO2, TWIST1, POMP, GAPDH, PCMTD1, SAT2, TMEM147, SMIM26, LAMA2, CHCHD10, LAMB2, ARF5, POLR2K, TMEM14B, MLEC, RNASEH2C, ARF4, F13A1, SEC61G, TMEM230, HLA-A, RSRC2, ADGRA2, SCARB2, PLEKHH2, FAM3C, PAK2, SERPINH1, CLEC11A, ATP5F1B, PLAGL1, GRN, SSU72, H1-10, RSL24D1, RAB18, COPB2, SRSF11, UFM1, FMOD, SPARCL1, SPATS2L, HLA-F, EIF2AK2, HEBP2, MRFAP1, BANF1, MOB1A, FKBP1A, C12orf75, TIMM13, LOXL2, NR1D2, C1orf198, COL6A1, DPP7, VAMP5, MYDGF, COL4A1, CERCAM, CALM3, ID1, IFNGR1, ATF4, NKTR, COX6A1, IL1R1, DNAJC3, MRC2, REEP5, S100A16, CTSB, POLR2L, SGCB, GNG12, ARPC1B, NOP10, LAMTOR5, OLFM2, PKM, PFN1, SCAND1, LMF2, CD47, POSTN, TGOLN2, KITLG, TMED9, GNG5, RRBP1, COX7A1, ATOX1, CKAP4, ATP6V1G1, BICC1, PARK7, GNAI1, TSPAN4, NUCB1, TPM4, IER3IP1, SLC44A1, RBM8A, COL1A2, UQCR10, SVIL, COL23A1, HMGB1, TXNDC17, SNRPD1, NDUFS7, PPP1CB, MFAP2, NSRP1, SNRPB, HSPB1, DDX17, ADAR, ITGB1, AKR1A1, TMEM205, EWSR1, PDIA6, KLF13, HLA-C, ACADVL, CRIP2, PRKAR1A, LAMP2, AHI1, NDUFB2, AXIN2, C19orf53, PDGFRA, NT5E, TMEM14C, CPNE3, PERP, RBCK1, TNFRSF1A, THBS2, DSTN, CTDNEP1, CTTN, SDC2, COX7A2L, ATP5MF, EIF2S2, ARHGDIA, PHACTR2, PA2G4, CDC50A, PAFAH1B1, DPT, ZCCHC24, HNRNPA3, REEP3, PTGES, LBH, CSGALNACT2, TIMP1, ZFP36L1, ARL2, TMOD3, SUB1, MYL12A, CNIH1, UBE2L3, SPCS2, CMPK1, TUFM, ANAPC16, KRT6A, NFATC4, CTSC, TRAM1, PPDPF, MRPS34, IFT57, TCF4, ARGLU1, SDHC, NKD2, TMED10, PDGFRB, FARP1, PSMC5, STUB1, TWSG1, BMP4, C11orf58, FAM204A, TMEM98, UFC1, RSPO1, SLC25A3, DGUOK, ASPH, ACP1, MMP14, CANX, ARPC2, LAMB1, CNIH4, MT1E, CAPZA2, JTB, SERP1, RPS19BP1, GADD45GIP1, EIF3A, RSRC1, SERF2, B4GALT1, SELENOH, COPS8, ENO1, DEGS1, CAV1, NDUFS6, NDRG1, EDNRA, PAG1, UBE2I, ENY2, YIF1A, RDX, BST2, PSD3, TNFRSF21, PSMA1, RCN1, MYO10, TSC22D3, ARPC5, GAS1, SUMO3, SFRP2, SSNA1, MRPL57, LDHA, LUM, NME3, RAB31, SELENOM, SLC25A6, SLC39A7, CCDC50, GUCY1A1, GJA1, DNAJC15, PTEN, SPTSSA, LMNA, SPARC, CSTB, CHD9, FRMD6, TRPS1, ARHGAP12, TPI1, CD164, SPPL2A, MARVELD1, COPZ2, GTF2I, EVA1B, TRIP6, PPIB, ATP5MJ, PTMA, TBX3, SEC61B, ATP5MC2, RAB14, RSF1, TMCO1, PPP2R1A, PCOLCE, ASAH1, KDELR2, HECTD1, MARCKS, HLA-B, CLTC, TRAPPC1, TMED3, COMT, VCAM1, CFL1, FKBP2, NME4, UBXN4, STAT2, TMEM176A, MGST3, MT1X, NDUFB3, RPN1, TCF25, TPM2, NDUFC2, PRRC2C, MRGPRF, LRP10, NDUFB10, COL6A3, ATP6AP2, RUNX1, PHC2, CRABP1, ISG15, SEMA5A, ARL1, COLEC12, DDX46, H3-3B, COL5A1, HLA-E, SERINC3, CAPZA1, COPS6, ITM2C, COL4A2, ANPEP, COL6A6, VDAC1, SARAF, SURF4, RAN, VGLL4, CCT8, FAM50A, CD9, GINM1, CEBPB, PARVA, FLNA, PSMA4, LY6E, IFI6, IAH1, MLF2, COX8A, PHPT1, SLTM, PGAM1, PSMB2, CALM1, HTRA1, KRT16, CDC26, CFAP97, RNF115, NONO, OGFRL1, RCN3, C1S, PXDC1, ITGAV, ANKRD10, VCL, ITGBL1, PRDX3, NTM, NT5C, IFI16, RAB2A, RAB34, SNRNP70, FAM120A, SUMF2, TAPBP, CCDC85B, FTH1, RCN2, PCMT1, MEF2A, IGFBP2, COL15A1, SNRPG, RER1, CDH11, ATP5IF1, OSTC, PTGDS, SET, AEBP1, SPRED1, EMILIN1, GSTK1, FKBP10, FAAP20, THBD, PTMS, PSMA3, TM9SF3, ATP5F1E, EIF4G2, CCL2, CRISPLD2, CCDC107, PSMA7, BAD, URI1, CFLAR, GCC2, ID3, SLC25A5, MRPL20, ANAPC11, EMP3, CAVIN3, NRBP1, COL13A1, TIMP2, TPBG, PSME1, LRPAP1, RALBP1, LUC7L3, THRAP3, PMEPA1, CAVIN1, KRT1, EIF5B, ZCRB1, CHURC1, ROBO1, CBX3, YIPF3, ACTR2, TFG, PTK7, THOC7, MEAF6, HIGD2A, CSNK1A1, MYL9, AQP1, MRPS21, DAP, NDUFS8, DNAJB14, MRPL41, KIAA0930, PTN, IL32, ITPRIPL2, P4HB, SELENOS, SNRPD3, PLOD3, RNF181, BBLN, UQCRQ, MIB1, S100A4, EFEMP2, H3-3A, CAPZB, PSME2, CUTA, MVP, SREK1, ACTN4, TIAL1, TMEM45A, NDN, PLP2, PSMB5, EMID1, GOLGA2, TSPO, ACTN1, ANXA5, TMEM165, TNC, NDUFV2, TMEM176B, SPCS3, PHLDA1, RPL7, CLMP, ITGB5, PAM, SLK, CD302, REX1BD, IFI27, LTBP1, SSR3, SBDS, NPC2, COXFA4, DNAJC1, GUK1, SLC39A1, ARHGAP29, TGFBI, COMP, CD109, NDUFS3, NDUFA11, F10, SAR1A, GNG11, MTPN, STMP1, TMEM219, CCPG1, MPHOSPH8, F2R, FXYD5, MMP2, NAP1L1, ARL3, PTP4A2, N4BP2L2, MEOX2, BRI3, S100A8, BCAP31, SUMO1, RPS19, BAX, COL6A2, HOOK3, ASAP1, ERH, WNT5A, ARPC3, GPAA1, DDR2, SH3D19, CD46
Column: mmc2.xlsx-COL6A5_FB_avg_0_DEGs-Gene

Genes (5): TBX3, PRDM1, AHR, FOXQ1, FOXF2
Column: mmc4.xlsx-Sheet1-TF

Paper: PMC12809753
